Paper: PMC10688961
Gene lists read by software from the paper's tables and supplementary files (Rummagene). Names were converted to human gene symbols, whatever the organism studied; row order is not kept.

Column: pone.0289158.s002.DOCX-0-Gene_Symbol
Caption: of both ACE2 and PIR in nucleus accumbens of basal ganglia within the brain (**S2 Table**)  eQTLs in PIR and their regulated genes across different tissues.(DOCX)  Click here for additional data file
Genes (6): ACE2 CA5B CLTRN FANCB PIR VEGFD
